Paper: PMC12857269
Source: Rummagene, which extracts columns of genes from supplementary tables. Genes are given as human symbols even where the study used another organism, and not in the table's order.

Column: mmc1.xlsx-Table_S7-Unnamed_14
Genes (5): SEMA5B, SLC15A2, SMARCC1, GIMAP7, HSPBAP1

Column: mmc1.xlsx-Table_S9-Unnamed_3
Genes (7): SLC15A2, SMARCC1, ARHGAP39, MAPK15, LRIG1, SEMA5B, HSPBAP1
